Paper: PMC6947948
Source: Rummagene, which extracts columns of genes from supplementary tables. Genes are given as human symbols even where the study used another organism, and not in the table's order.

Column: 12920_2019_655_MOESM3_ESM.xlsx-Sheet1-Table_S3_Scores_of_dyregulated_IMMATs_for_MGN
Caption: above method. The detailed scores and P-values of permutation were listed in Additional file **3**  Additional file 3: Table S3. Scores of dysregulated IMMATs for MGN
Genes (10): CDKN1B, CFH, HRAS, JAK3, PECAM1, PRKCA, PRKCB, PRKCD, TNF, YWHAZ

Column: 12920_2019_655_MOESM3_ESM.xlsx-Sheet1-Unnamed_1
Caption: above method. The detailed scores and P-values of permutation were listed in Additional file **3**  Additional file 3: Table S3. Scores of dysregulated IMMATs for MGN
Genes (22): AKT1, C3, CD40, CHUK, CXCR4, EGFR, HCK, IKBKB, IL4R, IL6ST, JAK2, LYN, MAPKAPK2, NFE2L2, PIK3CA, PIK3CD, PRKCZ, SOCS3, STAT3, TBXA2R, TNFRSF1A, TNFRSF1B

Column: 12920_2019_655_MOESM3_ESM.xlsx-Sheet1-Unnamed_2
Caption: above method. The detailed scores and P-values of permutation were listed in Additional file **3**  Additional file 3: Table S3. Scores of dysregulated IMMATs for MGN
Genes (29): AKT1, CBL, CD40, CFI, CHUK, CREBBP, CSK, CXCR4, FES, IKBKB, IL2RG, IL4R, INPP5D, IRAK1, JAK2, LCK, MAPKAPK2, MST1R, PIK3R1, PLCG1, PLD2, PTK2B, PTPN6, RAF1, SOCS1, SOCS3, SRC, TRAF2, TSC1

Column: 12920_2019_655_MOESM1_ESM.xlsx-Inflammation-Gene_name
Caption: The immune and inflammation-associated genes are downloaded from AmiGO 2 version: 2.4.26 (20**1**)  Additional file 1: Table S1. Immune, inflammation and MGN-associated genes
Genes (599): ABCF1, ABR, ACE2, ACKR1, ACKR2, ACOD1, ACP5, ACVR1, ADA, ADAM8, ADAMTS12, ADCYAP1, ADGRE2, ADIPOQ, ADORA1, ADORA2A, ADORA2B, ADORA3, AFAP1L2, AGER, AGT, AGTR1, AGTR2, AHCY, AHSG, AIF1, AIM2, AIMP1, AKT1, ALOX15, ALOX5, ANXA1, AOAH, AOC3, APCS, APOA1, APOA2, APOD, APOE, APOL3, ARG2, ASH1L, ATRN, AXL, AZU1, B4GALT1, BAP1, BCL6, BCL6B, BCR, BDKRB1, BDKRB2, BIRC2, BIRC3, BLNK, BMP2, BMP6, BMPR1B, BRD4, BST1, C1QTNF12, C1QTNF3, C3, C3AR1, C4A, C4B, C5, C5AR1, C5AR2, CALCA, CALCRL, CAMK1D, CAMK4, CARD18, CASP1, CASP12, CASP4, CASP5, CCL1, CCL11, CCL13, CCL14, CCL15, CCL16, CCL17, CCL18, CCL19, CCL2, CCL20, CCL21, CCL22, CCL23, CCL24, CCL25, CCL26, CCL3, CCL3L1, CCL4, CCL4L1, CCL5, CCL7, CCL8, CCR1, CCR2, CCR3, CCR4, CCR5, CCR6, CCR7, CCRL2, CD14, CD180, CD27, CD28, CD40, CD40LG, CD47, CD5L, CD6, CD96, CDK19, CDO1, CEBPB, CELA1, CHI3L1, CHIA, CHID1, CHRNA7, CHST1, CHST2, CHST4, CHUK, CLEC7A, CLOCK, CMA1, CNR1, CNR2, CREB3L3, CRH, CRHBP, CRP, CSF1, CSF1R, CTNNBIP1, CUEDC2, CX3CL1, CX3CR1, CXCL1, CXCL10, CXCL11, CXCL13, CXCL17, CXCL2, CXCL3, CXCL5, CXCL6, CXCL8, CXCL9, CXCR1, CXCR2, CXCR3, CXCR4, CXCR6, CYBA, CYBB, CYP19A1, CYP26B1, CYP4F11, CYSLTR1, DAB2IP, DDT, DEFB1, DEFB114, DHX9, DROSHA, DUOXA1, DUOXA2, DUSP10, ECM1, EGFR, EIF2AK1, ELANE, ELF3, EPHA2, EPHX2, ESR1, ETS1, F11R, F2, F2R, F2RL1, F3, FABP4, FANCA, FANCD2, FAS, FASLG, FCGR2B, FEM1A, FFAR2, FFAR3, FFAR4, FNDC4, FOLR2, FOS, FOXF1, FOXP1, FOXP3, FPR1, FPR2, FPR3, GAL, GATA3, GBA1, GBP5, GGT1, GGT5, GHRL, GHSR, GJA1, GPER1, GPR17, GPR32, GPR33, GPR68, GPRC5B, GPSM3, GPX1, GSDMD, GSTP1, H2BC1, HAVCR2, HCK, HDAC4, HDAC5, HDAC9, HGF, HIF1A, HMGB1, HMGB2, HMOX1, HNRNPA0, HRH1, HRH4, HSPG2, HYAL1, HYAL2, HYAL3, ICAM1, IDO1, IFI16, IFNA2, IGFBP4, IKBKB, IKBKG, IL10, IL10RB, IL12B, IL13, IL15, IL17A, IL17B, IL17C, IL17D, IL17F, IL17RA, IL17RB, IL17RC, IL17RE, IL18, IL18RAP, IL1A, IL1B, IL1R1, IL1R2, IL1RAP, IL2, IL20, IL20RB, IL21, IL22, IL22RA2, IL23A, IL23R, IL25, IL27, IL2RA, IL31RA, IL33, IL33R, IL34, IL36A, IL36B, IL36G, IL36R, IL36RN, IL37, IL38, IL4, IL4R, IL5, IL5RA, IL6, IL6ST, IL9, INS, IRAK2, IRGM, ISL1, ITCH, ITGA2, ITGAL, ITGB2, ITGB6, JAK2, JAK3, JAM3, KARS1, KDM6B, KIT, KLF4, KLRG1, KNG1, KRT1, KRT16, LAT, LBP, LDLR, LEP, LGALS9, LIAS, LIPA, LOXL3, LPL, LTA, LTB4R, LTBR, LXN, LY75, LY86, LY96, LYN, LYZ, MACIR, MAP2K3, MAPK13, MAPK14, MAPK7, MAPKAPK2, MAS1, MCOLN2, MCPH1, MEFV, MEP1B, METRNL, MGLL, MGST2, MIF, MMP25, MMP26, MS4A2, MVK, MYD88, MYLK3, NAIP, NCR3, NDFIP1, NDST1, NFAM1, NFATC3, NFATC4, NFE2L1, NFE2L2, NFKB1, NFKB2, NFKBIA, NFKBID, NFKBIZ, NFRKB, NFX1, NGFR, NLRC3, NLRC4, NLRP1, NLRP10, NLRP12, NLRP2, NLRP3, NLRP4, NLRP6, NLRP7, NLRP9, NLRX1, NMI, NOD1, NOD2, NOS2, NOTCH1, NOX1, NOX4, NPFF, NPPB, NPY5R, NR1D2, NR1H3, NR1H4, NRROS, NT5E, NUPR1, ODAM, OGG1, OLR1, OPRM1, ORM1, OSM, OSMR, OTUD7A, OTULIN, P2RX7, PARK7, PARP4, PBK, PDCD4, PDE2A, PER1, PF4, PF4V1, PGLYRP1, PGLYRP2, PIK3AP1, PIK3CA, PIK3CB, PIK3CD, PIK3CG, PLA2G2A, PLA2G2D, PLA2G2E, PLA2G4B, PLA2G4C, PLA2G7, PLAA, PLGRKT, PLP1, PNMA1, POLB, PPARA, PPARD, PPARG, PPBP, PRDX5, PRKCD, PRKCQ, PRKCZ, PRKD1, PROC, PROK2, PSMA6, PSMB4, PSTPIP1, PTAFR, PTGDR, PTGER4, PTGES, PTGIS, PTGS1, PTGS2, PTPN2, PTX3, PXK, PYCARD, PYDC2, RAC1, RARRES2, RASGRP1, RBPJ, REL, RELA, RELB, RELT, RHBDD3, RICTOR, RIPK2, RORA, RPS19, RPS6KA4, RPS6KA5, S100A12, S100A8, S100A9, S1PR3, SAA1, SBNO2, SCG2, SCGB1A1, SCN9A, SCUBE1, SDC1, SEH1L, SELE, SELENOS, SELP, SEMA7A, SERPINA3, SERPINC1, SERPINE1, SERPINF1, SETD6, SHARPIN, SHPK, SIGLEC1, SLAMF1, SLC11A1, SLC7A2, SMAD1, SMAD3, SMPDL3B, SNCA, SOCS3, SOCS5, SPHK1, SPP1, STAB1, STAT3, STAT5B, STK39, SYK, TAC1, TAC4, TACR1, TBC1D23, TBK1, TBXA2R, TEK, TGFB1, TGM2, THBS1, THEMIS2, TICAM1, TICAM2, TIPE2, TIRAP, TLR1, TLR10, TLR2, TLR3, TLR4, TLR5, TLR6, TLR7, TLR8, TLR9, TMIGD3, TMSB4X, TNF, TNFAIP3, TNFAIP6, TNFRSF10A, TNFRSF10B, TNFRSF10C, TNFRSF10D, TNFRSF11A, TNFRSF11B, TNFRSF14, TNFRSF18, TNFRSF1A, TNFRSF1B, TNFRSF21, TNFRSF25, TNFRSF4, TNFRSF6B, TNFRSF8, TNFRSF9, TNFSF18, TNFSF4, TNIP1, TNIP2, TNIP3, TOLLIP, TPST1, TRIL, TRPV4, TSPAN2, TUSC2, TYRO3, UCN, USP18, VCAM1, VNN1, VPS35, WFDC1, WNT5A, XCL1, XCL2, XCR1, XIAP, ZC3H12A, ZNF580, ZP3, ZYX

Column: 12920_2019_655_MOESM1_ESM.xlsx-MGN-Gene_name
Caption: The immune and inflammation-associated genes are downloaded from AmiGO 2 version: 2.4.26 (20**1**)  Additional file 1: Table S1. Immune, inflammation and MGN-associated genes
Genes (86): ACE, ACTN4, AGT, ALB, APOA1, APOE, APOL1, C3, C4A, C5AR1, CCL2, CCR6, CD19, CDKN1B, CFH, CIB1, CIC, CLCN5, CLU, COL4A4, CTLA4, CXCL10, CXCR5, FCGR3A, FCGR3B, FN1, GAA, GAPDH, GSTM1, HELT, HLA-A, HLA-DQA1, HLA-DQA2, HLA-DRB1, HLA-DRB5, HPGDS, HPSE, HRAS, IFI27, IFNG, IL10, IL13, IL1B, IL4, IL6, JAK3, KRT20, LRP2, MMP9, MS4A1, MYH9, NAT2, NES, NOS3, NPHS1, P3H4, PDGFC, PDLIM2, PECAM1, PLA2G1B, PLA2G2A, PLA2G6, PLA2R1, PLB1, PRKCA, PRKCB, PRKCD, PTER, PTGER3, REN, SERPINA1, SERPINE1, SLC3A2, SMAD7, SPP1, STAT4, SYNPO, TGFB2, THY1, TNF, TNFRSF12A, TRPC6, UCHL1, VEGFA, VTCN1, YWHAZ
